Paper: PMC8474495
Source: Rummagene, which extracts columns of genes from supplementary tables. Genes are given as human symbols even where the study used another organism, and not in the table's order.

Column: mmc6.xlsx-Comparison-Core_Mammals
Caption: Suppl. Table 5Comparison of the core microglia profile with Geirsdottir et al. The overlap of our mammalian and evolutionary microglia profile are compared with the microglia core that was identified by Geirsdottir et al., and subdivided into a high, intermediate and low classification. Overlapping genes of our evolutionary microglia profile (including zebrafish) are found in the highest classification of Geirsdottir et al
Genes (145): ABHD15 ALOX5 ALOX5AP ANKRD44 ARHGAP25 ARHGAP27 ARHGAP30 BATF3 BCL2L12 BLNK C5AR1 C5AR2 CAPG CARD9 CASP8 CCL2 CCRL2 CD180 CD300A CD37 CD80 CD86 CLEC12A CLEC5A CLEC7A CSF2RB CSF3R CTSC CTSH CYBB CYSLTR1 CYTH4 DAPP1 DENND1C DOCK11 DOCK2 DOCK8 EBI3 ELF4 ELK3 ENTPD1 FCER1G FCGR2A FES FGD2 FLI1 GNA15 GRAP HAVCR2 HCK HCLS1 HMOX1 HPGDS IKZF1 IL16 IL17RA IL1B IL21R IL6R INPP5D ITGAM ITGB2 ITGB3 KLHL6 LAIR1 LCP1 LCP2 LHFPL2 LPCAT2 LRRC25 LSP1 LTF LY96 LYN MFNG MLXIPL MRC1 MYO1F NAGA NCF1 NCF2 NCF4 NCKAP1L NFAM1 NFATC1 NLRP3 NRROS OSM P2RY6 PARP14 PARP9 PARVG PIK3CG PIK3R6 PLA2G4A PLAC8 PLBD1 PLCG2 PSD4 PTAFR PTPRC PYCARD RAB3IL1 RASAL3 RBM47 RCSD1 RGS10 RHOH RIN3 RNF135 RUNX1 S100A8 SAMSN1 SASH3 SERPINE1 SH3TC1 SIGLEC9 SLA SLC11A1 SLC29A3 SLC8B1 SLC9A9 SNX20 STING1 STK10 SUSD3 TAGAP TBXAS1 TGFBR2 THEMIS2 TLR2 TLR6 TLR7 TMEM106A TMEM119 TNFAIP8 TNFRSF1B TNNI2 TOR4A TREM2 TRIM5 UNC93B1 VAMP8 VAV1 ZNF217

Column: mmc6.xlsx-Comparison-high_core
Genes (77): ALOX5 ALOX5AP ANKRD44 ARHGAP25 ARHGAP30 BATF3 BLNK CAPG CARD9 CD180 CD37 CLEC5A CSF3R CTSC CTSH CYTH4 DAPP1 DENND1C DOCK11 DOCK8 EBI3 ENTPD1 FES FGD2 FLI1 GNA15 HCK HCLS1 IL16 IL1B IL6R INPP5D ITGAM ITGB2 LCP1 LCP2 LPCAT2 LRRC25 LYN MFNG NAGA NCF4 NCKAP1L NFAM1 NLRP3 NRROS P2RY6 PARVG PIK3CG PIK3R6 PLCG2 PSD4 PTAFR PTPRC RAB3IL1 RCSD1 RGS10 SAMSN1 SLA SLC11A1 SLC8B1 SLC9A9 STING1 STK10 SUSD3 TAGAP TBXAS1 TGFBR2 TIPE2 TLR2 TLR6 TLR7 TNFRSF1B TREM2 UNC93B1 VAMP8 VAV1

Column: mmc6.xlsx-Comparison-Unnamed_3
Genes (24): ALOX5AP BATF3 CARD9 CD180 CTSC CTSH DAPP1 ENTPD1 IL16 IL1B INPP5D ITGAM ITGB2 LCP1 LPCAT2 LYN NCF4 NCKAP1L P2RY6 RCSD1 SLA STING1 TLR7 TNFRSF1B

Column: mmc6.xlsx-Comparison-Unnamed_4
Genes (1335): AAMP ABCD4 ABCF1 ABHD11 ABHD12 ABHD16A ABI3 ABR ACADVL ACP2 ACSS1 ACTB ACTN4 ACTR1A ACTR1B ACTR3 ADAM10 ADAM15 ADAM17 ADAP2 ADCY7 ADD1 ADGRG1 ADI1 ADNP ADPGK ADRB2 ADRM1 AFTPH AGA AGO4 AGPAT2 AGPAT3 AGTRAP AHCYL1 AHSA1 AIF1 AIG1 AK2 AKAP10 AKAP13 AKNA ALDH3A2 ALG3 ALKBH7 AMFR ANAPC16 ANKRD10 ANKRD13A ANKS3 ANKZF1 ANXA7 AP1B1 AP1G2 AP2M1 AP2S1 AP5Z1 APBB1IP APEX1 APH1A APLP2 APOE APPL2 APRT ARAF ARAP1 ARFGAP2 ARHGAP1 ARHGAP17 ARHGAP22 ARHGAP4 ARHGDIA ARHGEF1 ARHGEF40 ARHGEF6 ARHGEF7 ARID3A ARID4B ARL2 ARL5A ARL6IP1 ARL6IP4 ARL6IP5 ARPC2 ARPC5L ARRDC1 ARSA ASAH1 ASH1L ASH2L ASL ATG3 ATP13A1 ATP13A2 ATP1A1 ATP2B1 ATP6V0A1 ATP6V0B ATP6V1G1 ATXN10 ATXN2 ATXN2L ATXN7L3 AUP1 AZIN1 B2M B4GALT3 B9D2 BABAM1 BACH1 BAG6 BAX BBX BCAP31 BCKDK BCL9L BCLAF1 BCO2 BFAR BIN1 BIN2 BIRC6 BLCAP BLOC1S6 BLVRB BNIP2 BOD1L1 BPTF BRD3 BRD8 BRD9 BRI3 BRPF1 BSG C11orf58 C12orf57 C1QB C1QC C1orf35 C2CD2L C3AR1 C5orf24 C6orf136 C6orf62 C9orf78 CAB39 CALR CAMK1D CAMK2G CAMKK2 CAMTA2 CANX CAPZA2 CAPZB CAT CC2D1B CCAR1 CCDC107 CCDC47 CCM2 CCND3 CCNG1 CCNI CCNL1 CCNL2 CCNT2 CCPG1 CCS CCT7 CD14 CD164 CD53 CD63 CD74 CD81 CD82 CD83 CD84 CDC123 CDC16 CDC42BPB CDC50A CDIPT CDK10 CDK16 CDK2AP1 CDK5RAP3 CDV3 CEBPA CEBPD CEBPG CELF1 CELF2 CENPB CERK CERS2 CFLAR CGGBP1 CHD7 CHD8 CHKA CHMP1A CHMP2A CHPF2 CHTOP CIB1 CITED2 CIZ1 CKAP4 CLASRP CLCN3 CLK1 CLK2 CLK3 CLPTM1 CLTA CLTB CLTC CMIP CMTM3 CMTM7 CNDP2 CNOT2 CNOT3 CNOT8 CNPPD1 CNPY3 CNTRL COG2 COLGALT1 COMMD4 COMMD6 COMMD9 COMT COPA COPB1 COPE COPS5 COPS6 COPS7A COPZ1 CORO1A CORO1B COTL1 CPEB4 CRAMP1 CREB3L2 CREBRF CREG1 CRELD1 CRK CRLF3 CRYL1 CSF1R CSK CSNK1A1 CSNK1D CSNK1G2 CSRNP1 CST3 CTBP1 CTCF CTDNEP1 CTDSP1 CTNNB1 CTNNBIP1 CTNND1 CTNS CTSA CTSB CTSF CTSS CTSZ CTTNBP2NL CUEDC2 CUL1 CUTA CUX1 CX3CR1 CXXC1 CXorf38 CYB561A3 CYB561D2 CYB5R3 CYBA CYC1 CYFIP1 CYP20A1 CYRIB CZIB DAGLB DARS1 DAZAP1 DBI DBNDD2 DBNL DCAF11 DCAF15 DCAF5 DCLRE1C DCTN2 DDA1 DDAH2 DDIT4 DDOST DDRGK1 DDX17 DDX24 DDX39A DDX39B DDX42 DDX46 DDX5 DEGS1 DENND4B DERL1 DERL2 DGAT1 DHRS3 DHX34 DHX9 DIP2B DNAJB2 DNAJC10 DNM2 DPF2 DPM2 DPM3 DPP9 DRAM2 DRAP1 DRG2 DTNBP1 DTX2 DUS1L DUSP6 DYNLRB1 DYRK2 E2F4 E4F1 EFNB1 EHBP1L1 EIF1B EIF2B4 EIF2B5 EIF3B EIF3C EIF3D EIF3F EIF3H EIF4G1 EIF4G2 EIF5B ELF1 ELMO1 ELOVL1 ELOVL5 ELP2 EMC3 EMC4 EMC6 EMC7 EMD EML3 EML4 ENG ENSA EPB41L2 EPC1 EPN2 EPRS1 ERAP1 ERF ERGIC3 ERP44 ESYT1 ETS2 ETV5 ETV6 EVI2B EWSR1 EXOC3 FADS1 FAM120A FAM193A FAM219B FARSA FASTK FAU FBRS FBXW11 FCGR2B FCGRT FCHSD2 FERMT3 FGD3 FGD4 FGL2 FHOD1 FIS1 FKBP15 FKBP5 FLII FLOT1 FMNL1 FMNL3 FOXO3 FOXRED1 FRMD4A FSCN1 FUS FXR2 FYB1 FYRD1 G3BP2 GAA GABARAPL1 GADD45B GADD45GIP1 GAL3ST4 GALNT2 GANAB GAPVD1 GARRE1 GATM GBF1 GGA1 GGA2 GGA3 GGNBP2 GHDC GHITM GIGYF1 GINM1 GIT2 GLB1 GLG1 GLTP GMIP GMPR2 GNAI2 GNB1 GNB2 GNB4 GNL2 GNPTG GNS GOLGB1 GORASP1 GORASP2 GPAA1 GPATCH8 GPR34 GRAMD1A GRB2 GRINA GRK2 GRN GSDMD GTF2B GTPBP2 GUK1 H2AZ2 HACD3 HACL2 HAGH HBP1 HDAC5 HDGF HDLBP HEBP1 HELZ HERC1 HERC2 HERPUD1 HEXA HEXB HFE HGS HIGD2B HK1 HLA-DMA HM13 HMGXB4 HNRNPA2B1 HNRNPH3 HNRNPL HNRNPM HNRNPR HOMER3 HPS1 HPS3 HPS4 HUWE1 HYI ID2 IDH3B IER3 IFI35 IFNGR1 IKBKB IL10RA IL6ST ILF3 ILK IMP4 INO80E INPP5K INPPL1 INTS1 INTS10 INTS11 IP6K2 IPO9 IRAK1 IRAK2 IRF1 IRF2 IRF3 IRF5 IRF8 IRF9 ISCU IST1 ITGAV ITM2B ITM2C ITPA ITPK1 IVD IVNS1ABP JAGN1 JAK1 JMJD8 KANSL1 KAT6A KBTBD2 KCMF1 KDELR1 KDM4B KDM5C KDSR KEAP1 KHDRBS1 KIAA0319L KIDINS220 KIF5B KLC1 KLF3 KLF6 KLHDC2 KLHL5 KMT2E KMT5A KMT5B KPNB1 KRCC1 KRTCAP2 KTN1 LAMP2 LAMTOR4 LAPTM4A LAPTM5 LARP1 LASP1 LEMD2 LENG1 LETMD1 LGALS3BP LGMN LIMS1 LIPA LITAF LMAN1 LMAN2 LMF2 LMO2 LMO4 LONP1 LONP2 LPCAT3 LPIN2 LPXN LRCH1 LRCH3 LRCH4 LRP1 LRP10 LRPAP1 LRRC47 LRRK1 LSG1 LSM14A LUC7L LUC7L3 LYPLA2 M6PR MACF1 MACROH2A1 MADD MAEA MAF MAFG MAGED2 MAGT1 MAN2A2 MAN2C1 MANF MAP1S MAP3K14 MAP3K3 MAP3K5 MAP4K2 MAP4K4 MAP7D1 MAPK14 MAPK3 MAPKAPK2 MAPKAPK3 MAPRE2 MARCHF6 MARCHF7 MARCKS MARK2 MAST3 MAT2A MAVS MAX MBNL1 MBTPS1 MCM7 MCMBP MCRIP1 MDH1 MDH2 MDM4 MEA1 MED11 MED22 MED28 MED29 MEF2A MEF2C MEPCE MERTK MESD METTL17 METTL23 MFSD1 MFSD12 MGAT4B MGRN1 MIA3 MICAL1 MICU2 MID1IP1 MIIP MINDY2 MLF2 MORC3 MPDU1 MPHOSPH8 MRC2 MRPL14 MRPL17 MRPL20 MRPL4 MRPL41 MRPL52 MRPS16 MRPS23 MSN MTCH1 MTDH MTF1 MTMR14 MTPN MVB12A MVP MYCBP2 MYG1 MYLIP MYO7A N4BP1 NAA20 NACA2 NADK NAGK NANS NAPA NARS1 NAV1 NBR1 NCKAP5L NCLN NCOA1 NCOR1 NCOR2 NCSTN NDEL1 NDFIP1 NDUFAF3 NDUFB10 NDUFB4 NDUFB6 NDUFB9 NDUFS3 NDUFS7 NDUFV1 NDUFV3 NECAP2 NEDD8 NEK6 NELFB NELFCD NEMF NFE2L1 NFE2L2 NFIA NFIC NFKBIE NHLRC3 NINJ1 NIPBL NIPSNAP2 NISCH NKIRAS2 NKTR NMT1 NOL7 NONO NOP53 NOP56 NPEPL1 NPEPPS NPTN NR1H2 NR3C1 NRAS NRBP1 NRDC NSMCE4A NSRP1 NT5C NUBP1 NUCKS1 NUDT14 NUDT16L1 NUDT3 NUDT9 NUMA1 NUMB NUP62 NUP98 NXF1 OAZ1 OAZ2 OCIAD1 OGT ORAI1 ORMDL2 ORMDL3 OS9 OSBPL11 OSGEP OSTF1 OSTM1 OXA1L OXR1 P2RX4 P2RY12 P2RY13 P4HB PACS1 PADI2 PAFAH1B1 PAK2 PALD1 PAN2 PANK2 PARP1 PBRM1 PBXIP1 PCED1A PDE4A PDGFB PDIA3 PDIA4 PDIA6 PEA15 PFDN2 PFN1 PGLS PGRMC1 PGRMC2 PHACTR4 PHAF1 PHF14 PHF20 PHF20L1 PHF23 PHF3 PHIP PHRF1 PI4K2A PI4KA PIAS1 PIAS4 PICALM PIGT PIH1D1 PIK3AP1 PIK3CD PIK3R1 PIK3R5 PKN1 PLA2G15 PLCB2 PLCL2 PLD2 PLD3 PLD4 PLEK PLEKHA2 PLEKHO1 PLOD1 PLPP1 PLPP5 PLXNB2 PMEPA1 PNISR PNRC1 POLG POLR2C POLR2E POLR2J PON2 POR POU2F1 POU2F2 PPARD PPIB PPIG PPIL2 PPM1G PPP1R18 PPP1R21 PPP1R9B PPP2R1A PPP3CA PPP3CB PPP4R3A PPT1 PQBP1 PRAG1 PRDX5 PREX1 PRKAB1 PRKCB PRKCD PRMT2 PRP4K PRPF19 PRPF31 PRPF38A PRPF40A PRPF6 PRPF8 PRPSAP2 PRR14 PRRC2A PSAP PSEN1 PSMA7 PSMB1 PSMB4 PSMB5 PSMB6 PSMB8 PSMC3 PSMC4 PSMC5 PSMD11 PSMD13 PSMD3 PSMD4 PSME1 PTBP1 PTDSS1 PTGS1 PTOV1 PTPA PTPRE PTTG1IP PUF60 PUM1 PURA PXN RAB14 RAB24 RAB2A RAB35 RAB3GAP2 RABGGTA RABGGTB RABL6 RACK1 RAD23A RAD23B RAF1 RALY RANGAP1 RASA3 RASSF1 RASSF4 RBBP6 RBBP7 RBM10 RBM22 RBM25 RBM26 RBM39 RBM42 RBM5 RBMS1 RBPJ RCBTB2 RCC2 REEP5 REL RER1 RETREG2 REXO1 RGL2 RGS1 RGS19 RGS2 RHBDD2 RHOA RHOQ RHOT2 RIC8A RIN2 RING1 RIOK3 RIPK1 RNASEK RNF10 RNF114 RNF126 RNF13 RNF130 RNF145 RNF166 RNF167 RNF213 RNF25 RNF4 RNF40 RNF44 RNF5 RPL32 RPN1 RPN2 RPS11 RPS14 RPS19BP1 RPS21 RPS6KA1 RPS6KA4 RPS6KB1 RPS6KB2 RRBP1 RSBN1 RSBN1L RSF1 RSRC2 RTF1 RTN4 RUBCNL RXRB SALL1 SAMD4B SAMHD1 SAP25 SAP30BP SARAF SART3 SAT1 SAT2 SBDS SBNO2 SCAF11 SCAMP2 SCAMP4 SCAP SCARB1 SCARB2 SCNM1 SCYL1 SDCCAG8 SDF2 SDF2L1 SDF4 SDHB SEC13 SEC14L1 SEC31A SEC62 SECISBP2 SELENOS SELENOT SEMA4C SEMA4D SENP6 SERINC1 SERINC3 SERP1 SESN1 SETD2 SETD5 SETX SF1 SF3A1 SF3B1 SF3B2 SF3B4 SF3B5 SFSWAP SH2B1 SH3BP2 SH3GLB2 SHFL SHKBP1 SIGMAR1 SIN3B SIPA1 SIRT2 SIVA1 SKAP2 SLC12A9 SLC15A3 SLC15A4 SLC1A3 SLC25A1 SLC25A28 SLC25A3 SLC2A5 SLC35E3 SLC35H1 SLC38A10 SLC38A2 SLC39A13 SLC3A2 SLC40A1 SLC43A2 SLC4A7 SLC50A1 SLC61A1 SLC7A7 SMAP1 SMAP2 SMARCA4 SMARCC2 SMARCD2 SMC1A SMDT1 SMPD1 SNAP23 SNF8 SNU13 SNX1 SNX17 SNX2 SNX27 SNX9 SOAT1 SPAG9 SPCS1 SPEN SPHK2 SPI1 SPRED1 SPTLC1 SPTLC2 SQSTM1 SREBF1 SREK1IP1 SRGAP2 SRGN SRRM2 SRRT SRSF11 SRSF6 SRSF7 SRSF9 SSH2 SSR2 SSR4 SSU72 STARD3 STAT3 STAT6 STAU1 STRIP1 STRN4 STUB1 STX16 STX4 STX5 STX7 STXBP2 SUCLG1 SUPT5H SUPT6H SURF4 SUSD6 SWAP70 SYK TAB2 TAF6 TAF6L TALDO1 TANGO2 TAPBP TASL TAX1BP1 TBC1D20 TBC1D5 TBC1D9 TBC1D9B TCF25 TCF4 TCIRG1 TCOF1 TEX264 TFEB TGFB1 TIA1 TIAL1 TIMM8A TIMP2 TK2 TKT TLE3 TLN1 TLN2 TLR1 TLR4 TM2D2 TM2D3 TM6SF1 TM9SF2 TM9SF3 TMC6 TMCO1 TMED3 TMED4 TMED5 TMED9 TMEM109 TMEM131 TMEM147 TMEM165 TMEM208 TMEM222 TMEM243 TMEM268 TMEM50A TMEM59 TMEM86A TMEM9 TMPO TMUB2 TMX2 TNIP1 TNPO2 TNPO3 TNRC18 TNRC6A TNRC6B TOB2 TOMM20 TOR1AIP1 TP53I13 TPCN1 TPD52L2 TPM1 TPP1 TPRA1 TPRG1L TRA2B TRABD TRAF3IP3 TRAFD1 TRAK1 TRAM1 TRAPPC1 TRAPPC12 TRAPPC3 TRAPPC4 TRIB1 TRIM27 TRIM28 TRIM44 TRIO TRIP12 TRMT1 TRMT2A TRPC4AP TSC22D3 TSC22D4 TSG101 TSPAN14 TSPAN3 TSPO TTC17 TTF1 TUBGCP2 TUFM TXNDC11 TXNIP TXNL4A TYK2 TYROBP U2SURP UBA1 UBA7 UBAC2 UBALD2 UBAP2L UBE2B UBE2G2 UBE2H UBE2I UBE2J2 UBE2K UBE2Q1 UBL3 UBN1 UBP1 UBR4 UBTF UBXN1 UCKL1 UCP2 UGP2 ULK3 UNC50 UNK UQCRC1 USE1 USF2 USP19 USP24 USP4 USP7 USP8 USPL1 VAMP2 VARS1 VASH1 VASP VCP VDAC2 VEGFB VEZF1 VGLL4 VPS13C VPS16 VPS29 VPS37B VPS39 VPS4B VPS52 WAC WAS WASF2 WASHC4 WBP1 WBP2 WDFY3 WDFY4 WDR1 WDR13 WDR26 WDR45B WDR91 WIPF1 WIPI1 WIPI2 WNK1 XBP1 XPO6 XRN2 YIF1A YIPF4 YIPF5 YJU2B YME1L1 YTHDC1 YTHDF2 YWHAB YWHAH ZBTB20 ZBTB38 ZBTB4 ZBTB7B ZC3H13 ZC3H18 ZC3H7A ZDHHC7 ZDHHC8 ZEB2 ZFHX3 ZFP36 ZFP36L1 ZFPL1 ZFR ZFYVE27 ZMYM3 ZMYND11 ZMYND8 ZNF24 ZNF276 ZNF292 ZNF385A ZNF414 ZNF592 ZNF598 ZNF638 ZNF652 ZNF692 ZNF706 ZNRD2

Column: mmc6.xlsx-Comparison-int_core
Genes (21): ABHD15 C5AR2 CASP8 CD86 CYSLTR1 ELF4 ELK3 FCER1G HMOX1 HPGDS IKZF1 IL17RA KLHL6 LHFPL2 RHOH RIN3 RUNX1 SH3TC1 SLC29A3 THEMIS2 TMEM106A

Column: mmc6.xlsx-Comparison-Unnamed_7
Genes (1235): AAAS AAK1 ABCF3 ABCG1 ABHD13 ABHD17A ABI1 ABTB1 ACAA1 ACAA2 ACAD9 ACAP2 ACAT1 ACBD3 ACCS ACER3 ACIN1 ACLY ACO2 ACSL4 ACTR10 ACVR1B ADAM9 ADAR ADCK2 ADIPOR2 ADPRS ADSL AFF1 AFF4 AGAP3 AGFG1 AGO3 AIMP1 AIP AK1 AKAP11 AKAP8 AKIRIN1 AKIRIN2 ALAS1 ALDH16A1 ALDH2 ALG2 AMPD3 ANAPC4 ANAPC5 ANGEL2 ANKFY1 ANKIB1 ANKRA2 ANKRD11 ANKRD40 ANKS1A ANO6 AP1M1 AP2A2 AP3B1 AP3D1 AP3M1 APBB3 APEH APP APPBP2 APPL1 ARCN1 ARF5 ARFGAP1 ARHGAP12 ARHGAP5 ARHGAP9 ARHGEF2 ARID4A ARIH1 ARL1 ARL10 ARMC8 ARPC4 ARPP19 ARRB1 ARRB2 ARSB ASB8 ASCC2 ASXL1 ATF6 ATG101 ATG4B ATM ATN1 ATP13A3 ATP2C1 ATP6V0A2 ATP6V0D1 ATP6V0E1 ATP6V1B2 ATP6V1C1 ATP9B ATRX ATXN3L B4GALT4 BAG5 BAP1 BAZ2B BCL10 BCL2L1 BCL2L11 BCL7B BECN1 BET1L BICD2 BLTP2 BMP2K BMPR2 BORCS7 BRAF BRD1 BRD10 BRF1 BRI3BP BROX BSDC1 BTAF1 BTBD2 BUD31 C11orf68 C19orf12 C19orf25 C1orf174 C2orf68 C6orf120 CABIN1 CACNA1A CACUL1 CALU CAMK1 CAMSAP1 CAND1 CAPN15 CAPN3 CAPRIN1 CARD19 CARM1 CASC3 CAST CBFB CBL CBX4 CBX7 CCDC12 CCDC142 CCDC71 CCDC88A CCDC88B CCNDBP1 CCNG2 CCNH CCNK CCNY CCR1 CCR2 CCT2 CCT3 CCT4 CCT8 CD276 CD2AP CD47 CDC42SE1 CDC42SE2 CDK12 CDK4 CDK6 CDKN1A CDKN1B CDS2 CEBPZ CEP170 CEP350 CEP63 CEP68 CERT1 CHD1 CHD3 CHPT1 CHSY1 CIAO1 CIRSR CLCC1 CLCN5 CLCN6 CLCN7 CLINT1 CLIP1 CLK4 CLNS1A CLPTM1L CLUH CMTR1 CNIH1 CNOT1 CNOT7 CNP COA6 COASY COG1 COG4 COG7 COMMD8 COPS3 COQ2 COX14 COX20 CPSF1 CPSF4 CPSF6 CPSF7 CREB1 CREBBP CRELD2 CRTC2 CRYBB1 CRYZL1 CSAD CSNK2A2 CSTB CTBP2 CTC1 CTDSP2 CTR9 CWC15 CWC25 CYTH1 DAD1 DAP3 DAPK3 DCAF7 DCTN4 DCTN5 DDB1 DDX1 DDX27 DDX47 DDX49 DDX54 DDX55 DDX56 DEDD DEF6 DENND4A DENND5A DENR DESI2 DGKZ DHRS7B DHX30 DHX36 DHX57 DIABLO DIAPH2 DICER1 DIS3L DLST DMTF1 DNAJB14 DNAJC1 DNAJC13 DNAJC2 DNAJC3 DNMT3A DNPEP DOK3 DOT1L DPP7 DPP8 DPY19L1 DPY19L4 DUSP22 DVL1 DVL3 DYNC1LI1 DYNC1LI2 DYNLL1 DYRK1A EAPP EBNA1BP2 ECHS1 ECI1 EDEM3 EED EEIG2 EFTUD2 EGFL7 EGLN2 EHD4 EHMT1 EHMT2 EIF2A EIF2AK1 EIF2AK2 EIF2B1 EIF2S1 EIF3A EIF3G EIF3L EIF3M EIF4A1 EIF4A3 EIF4E2 ELAVL1 ELK4 ELMO2 ELMOD3 ELOF1 EMC1 EMC10 EMC8 ENGASE EP300 EP400 EPC2 EPM2AIP1 EPN1 EPS15 ERCC1 ERLEC1 EXOC1 EXOC7 EXOSC10 EXOSC8 EXT2 EZH1 FAF1 FAF2 FAM120B FAM13B FAM193B FAM217B FAM32A FAM53B FAM89B FASTKD4 FBRSL1 FBXL12 FBXL20 FBXL5 FBXO11 FBXO33 FBXO7 FBXW5 FBXW7 FEZ2 FH FHL3 FILIP1L FKBP3 FKBP4 FKBP8 FLAD1 FLCN FMNL2 FMR1 FNBP1 FNDC3A FNIP1 FRMD4B FUBP1 FUCA2 FXR1 FYTTD1 FZR1 GAB4 GADD45G GALNT1 GALNT10 GAS6 GATAD1 GATAD2B GATC GATD1 GBA2 GCC2 GCDH GIGYF2 GIMAP6 GLO1 GM2A GMEB1 GNA11 GNA12 GNA13 GNAI3 GNPTAB GOLGA4 GOLGA7 GPATCH11 GPCPD1 GPD1L GPR107 GPR155 GPR183 GPSM3 GRAMD1B GSAP GSE1 GSPT1 GTF2F1 GTF2H1 GTF3A GTPBP4 H2AZ1 H6PD HACD2 HACD4 HADH HARS2 HCFC1 HCFC1R1 HCST HDAC10 HEATR5A HECA HECTD1 HECTD3 HEMK1 HERPUD2 HEXD HGSNAT HIPK1 HIPK2 HIVEP3 HK2 HLA-DOA HMG20A HMG20B HNRNPF HOOK3 HP1BP3 HPRT1 HS6ST1 HSBP1 HSD17B10 HSD17B11 HSDL1 HSF1 HTRA2 HTT HYCC2 HYPK IAH1 IER5 IFNAR1 IFRD1 IGSF6 IK IL4R ILF2 ILKAP INPP4A INPP5B INSIG2 INTS15 INTS6L IP6K1 IPO5 IRAK4 IREB2 IRF2BPL ITFG1 ITGB1 ITGB1BP1 ITSN2 IWS1 JADE2 JAK2 JARID2 JMJD6 JOSD1 KAT5 KAT7 KDM2A KDM3B KDM5A KDM7A KHNYN KIAA0930 KIAA2013 KIF21B KLF7 KLHDC10 KLHDC3 KLHL18 KLHL28 KMT2B KMT2D KPNA4 KRI1 LACTB LAMTOR2 LARP4B LDB1 LDLRAD4 LENG8 LEPROTL1 LGALS8 LIMD2 LIN7C LMBRD1 LMF1 LNPEP LNPK LPCAT1 LRPPRC LRRC58 LRRC59 LRRC8D LRSAM1 LSM4 LTAP1 LTBR LYRM2 MAF1 MALT1 MAML1 MAN1B1 MAN1C1 MAN2B2 MAP2K7 MAP3K2 MAPK1 MAPK1IP1L MAPK8IP3 MAPK9 MARCHF2 MARCHF5 MAU2 MBD1 MBD6 MBOAT7 MBTD1 MCM3AP MCOLN1 MCRS1 MEAF6 MECP2 MED10 MED12 MED13 MED13L MED15 MED16 MED4 MED6 MEF2D METAP2 METTL25B METTL9 MFSD11 MGA MGAT4A MGAT5 MGLL MIB2 MIDEAS MIDN MIER1 MIF4GD MILR1 MKKS MKLN1 MKNK2 MLLT1 MLLT10 MLX MLXIP MMADHC MMS19 MNT MOB3A MON2 MPI MRPL15 MRPL16 MRPL18 MRPL24 MRPL28 MRPL3 MRPL32 MRPL38 MRPL42 MRPL46 MRPL54 MRPL55 MRPL9 MRPS11 MRPS31 MRPS34 MRPS7 MRPS9 MSMO1 MSRB2 MTA1 MTCH2 MTCL2 MTF2 MTFR1L MTIF3 MTMR4 MTR MTSS1 MTUS1 MYD88 MYDGF MYO18A MYO1C MYSM1 NAA35 NAA60 NAB2 NARF NAV3 NAXD NAXE NBEAL2 NCBP2 NCOA3 NCOA5 NCOA6 NDRG3 NDUFA10 NDUFA8 NDUFAB1 NDUFB2 NDUFB5 NDUFS1 NDUFS6 NECAP1 NEK9 NEU1 NFAT5 NFATC2 NFATC3 NFKB1 NFKBIZ NFX1 NGRN NIPA2 NIT1 NKAP NMI NOC2L NOP58 NOSIP NOTCH1 NPC1 NPL NPLOC4 NR2C2 NR2C2AP NRIP1 NSD1 NSMF NSUN2 NTMT1 NUAK1 NUB1 NUCLEOLIN NUDT18 NUFIP2 NUP153 NUP214 NUP85 OGDH OGFOD2 OGFRL1 OLFML3 ORAI2 OSBPL1A OSBPL7 OSER1 OST4 OTUD5 OXLD1 P2RX1 P3H2 PACC1 PACSIN2 PAF1 PAG1 PAIP2 PAK1 PANK3 PARP10 PARP12 PBX2 PCF11 PCGF3 PCK2 PCM1 PCMT1 PCSK7 PCYOX1 PDAP1 PDCD4 PDHB PDPK1 PEAK1 PFDN1 PFKFB3 PFKL PGS1 PHC2 PHC3 PHF12 PHF2 PHF21A PIAS3 PIEZO1 PIGH PIGM PIGS PIK3C2A PINK1 PIP4K2A PIP4K2B PIP5K1C PITHD1 PITPNA PITPNB PITPNM1 PKDCC PKN2 PLBD2 PLD1 PLEKHF2 PLEKHJ1 PLEKHM2 PLK3 PLOD3 PLTP PLXDC1 PMM2 PMPCA PMPCB POFUT1 POFUT2 POFUT4 POGLUT1 POLDIP2 POLR2G POMP POP5 PPIF PPIL4 PPM1F PPM1K PPP1R10 PPP1R12A PPP1R12C PPP1R15B PPP2R2A PPP4C PPP4R3B PPP6R1 PPP6R3 PPRC1 PPWD1 PRCP PRDM2 PRDX4 PRKACA PRKAR2A PRKCA PRKCSH PRKD3 PRKRIP1 PRMT1 PROCR PROSER1 PRPF3 PRPF4 PRPSAP1 PRR14L PRRC2B PSMA5 PSMA6 PSMB2 PSMD1 PSMD12 PSMD5 PSMD6 PSMD7 PSMD8 PSME4 PSMF1 PSMG1 PSMG2 PSMG3 PTBP3 PTEN PTK2B PTPN1 PTPN18 PTPN23 PTPRA PTPRO PUM2 PYGB R3HDM2 RAB10 RAB11A RAB21 RAB22A RAB29 RAB3GAP1 RAB43 RAB5B RAB8A RABEP2 RABGAP1 RAD51D RAE1 RAI1 RALBP1 RAMP1 RANBP1 RANBP3 RANBP9 RAP1A RAPGEF1 RARS1 RASA1 RASSF2 RASSF5 RB1 RB1CC1 RBCK1 RBL2 RBM17 RBM19 RBM28 RBM33 RBM41 RBM8A RBX1 RCN2 RDH11 RDX REEP3 RELA RENBP RERE REST RETREG3 REXO4 RFNG RFXANK RGL1 RICTOR RNASEH2B RNF111 RNF14 RNF141 RNF216 RNF220 RNF7 RNPEP RNPS1 RO60 ROCK1 ROGDI RPAIN RPF1 RPRD2 RPS13 RPS6 RPS6KA3 RPS6KA5 RPS9 RRAGA RRAGC RREB1 RRP1B RTN3 RUBCN RUFY1 RXRA S100A13 SAFB SAFB2 SAMD8 SAR1B SBNO1 SC5D SCN1B SCRIB SEC11C SEC16A SEC23B SEC24B SEC61B SEC63 SEL1L SERPINF1 SERTAD2 SETD1B SETD3 SETDB1 SFPQ SFT2D1 SFT2D2 SGK1 SGPL1 SGTA SH2B3 SH2D3C SH3BGRL SH3BP1 SH3GLB1 SH3KBP1 SIPA1L2 SIRT7 SKI SKIC8 SKIL SLC16A3 SLC17A5 SLC23A2 SLC25A11 SLC25A37 SLC25A45 SLC26A2 SLC27A1 SLC29A1 SLC29A3 SLC30A7 SLC35B1 SLC35B4 SLC35F6 SLC38A7 SLC39A3 SLC43A3 SLC44A2 SLC48A1 SLC49A4 SLC4A2 SLC66A1 SLC75A1 SLC7A6OS SLC7A8 SLC9A8 SLF2 SLTM SLU7 SMAD2 SMAD3 SMAD4 SMAD5 SMARCA2 SMARCB1 SMC3 SMCHD1 SMG5 SMU1 SMURF1 SMURF2 SNAP29 SNAPIN SNN SNRNP200 SNRNP48 SNRPA SNRPD3 SNW1 SNX11 SNX13 SNX18 SNX19 SNX24 SNX29 SOD1 SOD2 SORT1 SPAG7 SPECC1 SPG21 SPIN1 SPNS2 SPPL2A SPPL2B SPPL3 SPSB3 SPTY2D1 SREBF2 SRI SRP68 SRSF2 SRSF4 SS18 SSBP1 SSNA1 SSR1 SSRP1 ST3GAL5 ST6GAL1 ST6GALNAC6 ST8SIA4 STAB1 STAG1 STAG2 STAMBPL1 STARD7 STIM1 STK24 STK4 STK40 STRADA STRAP STT3B STX6 STXBP3 SUGP2 SUMF1 SUPT20H SVBP SYAP1 SYF2 SYMPK SYNGR1 SYNRG SYPL1 SYVN1 SZT2 TACC1 TANK TAOK1 TAOK3 TAPT1 TARS2 TASOR TATDN3 TBC1D13 TBC1D14 TBC1D16 TBC1D22A TBC1D2B TBCD TBL1XR1 TBL2 TCEAL1 TCERG1 TCF3 TCF7L2 TECPR1 TEP1 TEPSIN TEX261 TFE3 TFG TFIP11 TGFBR1 TGFBRAP1 TGIF2 TGOLN2 TGS1 THOC2 TIMM17A TIPRL TLE4 TLR3 TM9SF4 TMCC3 TMEM101 TMEM11 TMEM129 TMEM161A TMEM168 TMEM175 TMEM18 TMEM242 TMEM245 TMEM33 TMEM87B TMF1 TMUB1 TMX3 TNFRSF1A TNFRSF21 TNK2 TNKS2 TNPO1 TNS3 TOLLIP TOMM40 TOP1 TOPORS TOR1B TOR2A TOR3A TP53I11 TPP2 TPR TPST2 TRAF7 TRAPPC11 TRAPPC6B TREX1 TRIM33 TRIM8 TRIP11 TRIP6 TRMT10C TRMU TRNAU1AP TRPM2 TRPM4 TRPV2 TRUB2 TSC1 TSC2 TSN TSR3 TTC28 TTC7A TTC9C TTI1 TTYH3 TUBB4B TUBGCP5 TXNDC15 TXNRD1 U2AF2 UBAC1 UBE2D2 UBE2Q2 UBE2R2 UBE3B UBE3C UBE4A UBN2 UBQLN1 UBR2 UBXN4 UBXN6 UCK1 UFC1 UFM1 UGCG UGGT1 UHRF2 ULK1 ULK2 UNC13D UPF1 UPF2 UPF3B UQCC1 URM1 USO1 USP11 USP15 USP16 USP3 USP33 USP48 USP6NL UTP14A UTP23 UTP6 UVRAG VAMP1 VAMP3 VAMP4 VAPB VMA22 VPS11 VPS26A VPS35 VPS72 VPS9D1 VRK3 WAPL WASHC5 WBP4 WDR11 WDR33 WDR37 WDR48 WDR6 WDR73 WHAMM WIPF2 WLS WRAP73 WWC2 WWP2 XIAP XPA XPC XPNPEP1 XPO1 XRN1 YLPM1 YPEL3 YPEL5 YRDC YTHDF1 YWHAG ZBTB18 ZBTB44 ZC3H14 ZC3H15 ZC3H6 ZCCHC24 ZCCHC8 ZDHHC17 ZDHHC24 ZEB1 ZFC3H1 ZFP90 ZFTRAF1 ZMPSTE24 ZNF106 ZNF148 ZNF281 ZNF326 ZNF362 ZNF384 ZNF609 ZNF644 ZNF691 ZNF703 ZRANB1 ZSWIM8 ZYG11B

Column: mmc6.xlsx-Comparison-low_core
Genes (5): LSP1 MRC1 PARP9 PLA2G4A RBM47

Column: mmc6.xlsx-Comparison-Unnamed_10
Genes (1388): A2M AASDHPPT ABCA1 ABCA2 ABCA3 ABCA7 ABCB1 ABCB8 ABCC10 ABCD1 ABCD3 ABCE1 ABHD14B ABHD6 ABRAXAS2 ACAD8 ACADS ACADSB ACAP3 ACO1 ACOT8 ACOX1 ACOX3 ACP6 ACSL1 ACSL5 ACTR8 ACVR1 ACVRL1 ADCK5 ADGRG5 ADGRL1 ADNP2 ADSS1 ADSS2 AGO1 AGO2 AGPAT5 AGPS AHCTF1 AHDC1 AIFM1 AIMP2 AK3 AKAP1 AKIP1 ALAD ALCAM ALDH3B1 ALDH7A1 ALG11 ALG5 ALG8 ALKBH1 AMBRA1 AMMECR1L AMN1 ANAPC1 ANAPC13 ANAPC2 ANKH ANKRD16 ANKRD46 ANKRD52 ANKRD54 ANO10 ANXA3 ANXA5 ANXA6 AP2B1 AP5M1 APBA3 APIP ARAP3 ARB2A ARFGEF1 ARFGEF2 ARFIP2 ARHGEF12 ARID1B ARID2 ARMC10 ARMC5 ARMC7 ARNT ASAP1 ASB2 ASB6 ASCC1 ASF1A ASNSD1 ATAT1 ATF1 ATF2 ATG13 ATG16L1 ATG2A ATG5 ATG7 ATIC ATL2 ATOSA ATOX1 ATP1B1 ATP2A3 ATP6V1D ATP6V1H ATP7A ATP8A1 ATPAF2 ATXN7 AZIN2 B3GLCT B3GNT2 B4GALT6 B4GALT7 B4GAT1 BABAM2 BAD BAG3 BAG4 BAIAP2 BAK1 BANP BBS4 BCDIN3D BCL2L13 BCL6 BDH1 BEX3 BIN3 BKGD BLMH BMF BNIP1 BNIP3 BOLA1 BOP1 BORCS5 BPNT2 BRAP BRIX1 BSCL2 BTD BZW1 BZW2 C1orf50 C3orf38 C3orf70 CADM1 CALHM2 CANT1 CAPN7 CARS1 CARS2 CASK CASP6 CASP8AP2 CASP9 CASS4 CC2D1A CCDC106 CCDC124 CCDC127 CCDC186 CCDC22 CCDC28A CCDC32 CCDC34 CCDC43 CCDC86 CCDC90B CCDC93 CCHCR1 CD1D CDC23 CDC27 CDC34 CDC37L1 CDC40 CDC73 CDIP1 CDK19 CENPT CEP164 CEP20 CEP250 CEP43 CEP57 CEP95 CEPT1 CFAP97 CFDP1 CFL2 CHAMP1 CHCHD3 CHCHD5 CHEK1 CHID1 CHMP6 CHMP7 CHRAC1 CHST12 CHST15 CHUK CIAPIN1 CISD2 CKAP5 CLASP2 CLN6 CMAS CNEP1R1 CNIH4 CNNM4 CNOT10 CNOT11 CNOT4 CNOT6 CNOT9 CNRIP1 COG5 COMMD1 COMMD10 COMTD1 COPG2 COPS2 COPS8 COQ5 COQ6 COQ8A COQ8B CORO1C COX11 COX17 CPNE3 CPQ CPSF2 CPSF3 CRBN CRCP CREB3 CREM CRNKL1 CSE1L CSNK1G1 CSTF1 CSTF3 CTBS CTDSPL2 CTSK CUL2 CUL3 CUL7 CWF19L2 CYP27A1 CYP4V2 CYP51A1 CYRIA DAAM1 DAG1 DALRD3 DAXX DBR1 DCAF12 DCP2 DCPS DCTN3 DCUN1D5 DDB2 DDX19A DDX31 DDX41 DDX52 DEAF1 DENND6A DENND6B DEPTOR DERA DGCR2 DGCR8 DGKQ DGUOK DHCR7 DHDDS DHODH DHRS1 DHRS7 DIDO1 DIS3 DLD DMAP1 DMXL1 DNAJA3 DNAJA4 DNAJC11 DNAJC16 DNAJC18 DNAJC19 DNAL4 DNASE1L1 DNLZ DNM1L DOLK DPAGT1 DPCD DPH2 DPM1 DPY30 DSN1 DSTN DTX4 DTYMK DUSP16 DXO DYM EBAG9 EBP ECD ECHDC1 ECI2 ECSIT EDC4 EDEM2 EEA1 EEF2K EFR3A EGR2 EI24 EIF1AD EIF2B3 EIF2D EIF3J EIF4EBP1 ELL EMC2 EMC9 EMP3 EMSY ENDOV EPS15L1 EPSTI1 ERCC2 ERG28 ERGIC1 ERI3 ERLIN2 ERMARD ETFA ETS1 ETV1 EVA1B EVI5 EXOC2 EXOC5 EXOC6 EXOG EXOSC1 EXOSC3 EXOSC4 EXOSC5 EXOSC7 EXOSC9 EXT1 EYA3 F11R FAAP100 FAM107B FAM110A FAM114A2 FAM131A FAM135A FAM162A FAM174A FAM204A FAM222B FAM3A FAM3C FAM76B FANCE FARSB FBF1 FBXL19 FBXL3 FBXL6 FBXO38 FBXO6 FBXW2 FBXW8 FCHO2 FCSK FDFT1 FECH FGFR1 FGR FIBP FIG4 FLOT2 FNBP1L FNDC3B FNIP2 FOXO1 FOXO4 FRG1 FRMD8 FSAF1 FTO FTSJ3 FUBP3 FURIN G2E3 G6PD GABPB1 GALK1 GALK2 GALNT11 GALNT12 GALNT7 GAMT GARNL3 GART GAS2L1 GCLC GET4 GFM1 GFM2 GFUS GID8 GIPC1 GIT1 GLB1L GLCCI1 GLMP GLRX5 GMPPA GMPPB GNE GNGT2 GNL1 GNL3 GNPAT GOLGA1 GOLPH3 GOSR1 GOSR2 GOT2 GPBP1L1 GPN2 GPN3 GPR137 GPR137B GPR146 GRIPAP1 GRK3 GRK6 GSK3B GSR GSS GSTZ1 GTF2A1 GTF2F2 GTF2H3 GTF2I GTF3C1 GTF3C2 GTF3C3 GTPBP3 HAPSTR1 HARS1 HAT1 HAUS5 HAUS7 HDAC2 HDAC7 HDDC3 HDHD3 HEATR1 HEATR5B HEATR6 HIF1A HIKESHI HINT2 HIPK3 HK3 HLTF HMBS HMOX2 HNRNPLL HPCAL1 HPS5 HPS6 HRAS HSD17B4 HSD17B8 HSPA13 HSPBP1 HTATSF1 HYAL1 HYAL2 HYCC1 HYOU1 IARS1 IARS2 IBTK ICE1 IFIT2 IFT20 IFT46 IGSF8 IKBKG IKZF5 IL1RN ING1 ING5 INSIG1 INTS3 INTS4 IPMK IPO4 IPO8 IQSEC2 IRF7 ITGA6 ITPRIPL1 IZUMO4 JADE1 JKAMP JUP KAT2B KCNJ2 KCNMA1 KCNMB1 KCTD10 KCTD11 KDM3A KDM4A KDM5B KDM6A KHK KIF1B KIF1C KIF2A KIF3B KIFAP3 KIFBP KLC4 KLF10 KLF2 KLHDC4 KLHDC8B KLHL12 KLHL36 KLHL7 KPNA1 KPNA3 KRR1 KSR1 KYAT3 LACTB2 LAMTOR3 LARP7 LARS1 LATS1 LCMT1 LDAF1 LEMD3 LFNG LGALS3 LIG3 LIMK2 LIN37 LLGL2 LMAN2L LPGAT1 LPIN1 LRIF1 LRP5 LRP6 LRRC40 LRRC61 LRRCC1 LRRFIP2 LRRK2 LRWD1 LSM14B LSM3 LTA4H LTB LY6E LYAR LYPLAL1 LYSET LYSMD2 LYST LZTS2 MAD2L1BP MAD2L2 MALSU1 MAML2 MAN1A1 MAP1LC3A MAP2K5 MAP3K1 MAP3K4 MAP3K7 MAP4K3 MAP4K5 MAPK7 MAPKAP1 MARCHF3 MARCHF8 MAST2 MATK MBD4 MBIP MBP MCAT MCCC1 MDM2 MDN1 MECR MED1 MED12L MED14 MED19 MED20 MED25 MED30 MED7 MED9 METAP1 METAP1D METTL21A MFAP3 MFN1 MGST1 MGST2 MICU1 MINDY1 MINK1 MIS12 MKRN2 MLST8 MMD MMUT MOB1B MOB4 MON1A MOSPD3 MPLKIP MPND MPST MRGBP MRPL11 MRPL13 MRPL19 MRPL2 MRPL30 MRPL37 MRPL44 MRPL47 MRPL58 MRPS14 MRPS2 MRPS28 MRPS30 MRRF MSANTD2 MTA2 MTERF3 MTG1 MTG2 MTHFD1 MTIF2 MTMR1 MTMR9 MTNAP1 MTPAP MTRFR MTX1 MTX2 MVB12B MXI1 MYBBP1A MYC N4BP2L1 NAA15 NAA38 NAA40 NAA50 NAAA NABP2 NAGPA NAIF1 NAMPT NAV2 NBN NCAPH2 NCBP1 NCKIPSD NCOA2 NCOA7 NDC1 NDFIP2 NDUFA12 NDUFAF1 NDUFAF7 NEDD4L NEK7 NF1 NFKB2 NFKBIB NFKBIL1 NFRKB NFS1 NFU1 NFYA NFYB NGDN NGLY1 NHERF1 NHLRC2 NIPAL3 NIPSNAP3A NLE1 NLK NME1 NME6 NMNAT1 NNT NOA1 NOB1 NOD1 NOL11 NOL9 NOM1 NOP14 NOP9 NPRL2 NR2F6 NR4A2 NRF1 NRM NSD2 NSF NSL1 NSUN4 NT5C3A NT5C3B NT5DC2 NTPCR NUDT21 NUP50 NUP88 NUPR1 OAF OARD1 OCEL1 ODC1 ODF2 OPA1 OPHN1 ORAI3 ORC4 OSBP OSBPL2 OSBPL8 OSBPL9 OTUD4 P3H1 P4HA1 PABIR2 PAFAH2 PAICS PAIP1 PAN3 PANK4 PAPSS1 PARP2 PARP3 PARP8 PATL1 PATZ1 PBDC1 PCBD2 PCCA PCCB PCMTD2 PCNX1 PCYT2 PDCD10 PDCD11 PDCD2L PDCL PDE4B PDE6D PDIA5 PDK4 PDRG1 PDS5B PDXDC1 PEF1 PELI2 PELO PELP1 PES1 PET100 PEX10 PEX2 PEX6 PEX7 PFDN6 PFKFB4 PGAP2 PGGT1B PHKA2 PHKG1 PHOSPHO2 PHYH PHYHD1 PIAS2 PIGK PIGQ PIGV PIK3C2B PIK3CA PIK3CB PITRM1 PJA2 PKNOX1 PLA2G12A PLAGL2 PLCD1 PLCG1 PLEKHA1 PLEKHA3 PLPP6 PLRG1 PLSCR3 PLXND1 PML PMVK PNKP PNPLA7 PNPLA8 PNPO POLDIP3 POLI POLR1A POLR1C POLR1F POLR1H POLR2D POLR2F POLR2H POLR2I POLR3E POLR3H POMGNT1 POP4 PORCN PPA2 PPDPF PPFIBP2 PPIE PPOX PPP1R13B PPP1R37 PPP1R3D PPP2R5A PPP2R5B PPP2R5D PPP2R5E PPP5C PPT2 PRDX6 PRIMPOL PRKAG2 PRKRA PROS1 PRPF39 PRPF40B PRR12 PRRC1 PSEN2 PSKH1 PSMA1 PSMA4 PSMB9 PSMD14 PSME2 PSME3 PSMG4 PSPC1 PTDSS2 PTPN9 PTPRJ PTRH2 PTRHD1 PTS PWWP2A PXK PXMP4 PYGL QDPR QNG1 QPCT QPCTL QRICH1 QTMAN QTRT1 R3HDM4 RAB11FIP2 RAB12 RAB18 RAB27A RAB34 RAB39A RABEP1 RABEPK RABGAP1L RABIF RAD50 RALGAPA1 RALGAPB RAMP2 RANBP2 RAP1GDS1 RAP2B RASA2 RASAL2 RASGRP3 RASGRP4 RAVER1 RBBP4 RBBP5 RBFA RBM14 RBM18 RBM34 RBM43 RBM7 RBSN RCBTB1 RCE1 RCHY1 REPS1 RETREG1 REV1 REXO2 RFX1 RGS14 RGS18 RHBDD1 RHBDD3 RHOT1 RIF1 RILPL1 RILPL2 RIPK2 RMND1 RMND5A RMND5B RNASE1 RNASE4 RNF11 RNF121 RNF123 RNF20 RNF34 RNF38 RNF6 RNFT1 RNMT RP2 RPE RPIA RPL22L1 RPTOR RRAS RRN3 RRP12 RRP9 RRS1 RUNDC1 RWDD4 S100A4 SACM1L SAP130 SAP30 SAYSD1 SBF2 SCAF4 SCAF8 SCAMP1 SCAMP5 SCCPDH SCFD1 SCIN SCMH1 SCO1 SCOC SCYL3 SDE2 SEC22B SECISBP2L SENP5 SENP7 SESN2 SF3A2 SF3B3 SF3B6 SFI1 SFXN1 SGMS1 SGPP1 SH2B2 SH3BP5 SH3BP5L SHC1 SHMT2 SHTN1 SIAH2 SIDT2 SIKE1 SIL1 SIN3A SIPA1L1 SIRAL1 SKP2 SLBP SLC12A2 SLC12A4 SLC19A1 SLC22A17 SLC25A19 SLC25A25 SLC25A38 SLC25A44 SLC26A11 SLC27A4 SLC30A1 SLC30A5 SLC30A9 SLC31A1 SLC31A2 SLC35A2 SLC36A4 SLC38A12 SLC38A9 SLC46A1 SLC4A1AP SLC9A1 SLC9D1 SLK SLMAP SLX9 SMARCAD1 SMARCAL1 SMARCC1 SMARCD1 SMC6 SMG6 SMG7 SMIM3 SMOX SMYD5 SNAPC2 SNAPC3 SNAPC4 SNIP1 SNRNP25 SNRPD1 SNUPN SNX12 SNX14 SNX4 SNX8 SP1 SP2 SPART SPAST SPATA20 SPATA2L SPNS1 SPNS3 SPOP SPOPL SPOUT1 SPSB1 SPSB2 SPTAN1 SRF SRP9 SRRD SS18L2 SSBP3 ST20-MTHFS ST3GAL2 ST6GALNAC4 ST7L STAM2 STAMBP STARD4 STARD5 STAT2 STIM2 STIP1 STK16 STK26 STK38 STN1 STOML1 STOML2 STRN3 STX2 STX8 STXBP5 SUCLG2 SUCO SUMO1 SUPT16H SURF2 SUZ12 SYNJ1 SYT11 TAB1 TADA1 TADA3 TAF12 TAF13 TAF15 TAF2 TAF3 TAGLN2 TAOK2 TARBP2 TBC1D10B TBC1D15 TBC1D22B TBC1D23 TBC1D25 TBCA TBCE TBK1 TBPL1 TCEA1 TCEAL8 TCEANC2 TCN2 TCTN1 TDRD7 TEF TERF2 TESK1 TET2 TET3 TEX10 TFEC TFRC TGFBI TGIF1 THADA THAP11 THAP3 THAP4 THOC1 THOC5 THOC7 THTPA THUMPD3 TIFA TIGD7 TIMM21 TIMM44 TIPE1 TKFC TLK2 TLR5 TM7SF2 TMC7 TMCO6 TMED1 TMEM106B TMEM106C TMEM128 TMEM131L TMEM138 TMEM140 TMEM141 TMEM144 TMEM164 TMEM167A TMEM184B TMEM184C TMEM185A TMEM204 TMEM209 TMEM234 TMEM263 TMEM39A TMEM41B TMEM60 TMEM63B TMEM64 TMEM68 TMOD3 TMT1A TNFAIP1 TNFAIP8 TNFRSF11A TNFSF13B TNRC6C TOE1 TOM1 TOMM34 TOMM40L TOMM70 TOP3A TOP3B TP53 TP53BP1 TP53INP1 TPBGL TPCN2 TPGS1 TRADD TRAF2 TRAF5 TRAP1 TRAPPC8 TRIM11 TRIM25 TRIM26 TRIM3 TRIM65 TRIP10 TRMT13 TRMT1L TRMT6 TRPM7 TSEN34 TSFM TSPAN13 TSPAN15 TSPYL2 TSSC4 TTC19 TTC38 TTLL4 TUBGCP3 TXLNA TXNDC5 TXNDC9 TXNRD2 TYSND1 UAP1L1 UBA3 UBA5 UBAP1 UBAP2 UBE2D1 UBE2G1 UBE2S UBE4B UBFD1 UBR1 UBR3 UBR5 UBXN7 UFSP2 UHMK1 UIMC1 UNC45A UPF3A URGCP URI1 UROD UROS USB1 USHBP1 USP1 USP20 USP21 USP25 USP30 USP38 USP39 USP5 UTP11 VAC14 VAMP5 VAV2 VBP1 VCPIP1 VIPAS39 VIRMA VMA12 VMA21 VPS13B VPS13D VPS18 VPS26B VPS33B VPS37C VPS41 VPS45 VPS53 VPS54 VPS8 VRK2 VTA1 WDFY1 WDR18 WDR4 WDR41 WDR43 WDR45 WDR46 WDR59 WDR74 WDR75 WDSUB1 WDTC1 WHRN WRAP53 XAB2 XPO7 XRCC1 XYLT2 YAF2 YARS1 YARS2 YBX3 YEATS2 YEATS4 YTHDF3 ZBTB1 ZBTB17 ZBTB2 ZBTB24 ZBTB47 ZBTB48 ZC3H10 ZC3H12A ZC3H4 ZC3HC1 ZCCHC14 ZCCHC17 ZDHHC12 ZDHHC16 ZDHHC20 ZDHHC21 ZDHHC4 ZDHHC6 ZFPM1 ZFYVE1 ZFYVE19 ZFYVE21 ZFYVE26 ZMAT2 ZMAT5 ZMYM2 ZNF143 ZNF212 ZNF219 ZNF22 ZNF277 ZNF318 ZNF32 ZNF335 ZNF410 ZNF451 ZNF48 ZNF516 ZNF574 ZNF593 ZNF687 ZNF740 ZNF746 ZNF768 ZNF800 ZNF821 ZNF839 ZNHIT1 ZNHIT2 ZNRF1 ZSCAN26 ZSCAN29
